Paper: PMC6883077 (part 8 of 10)
Source: Rummagene, which extracts columns of genes from supplementary tables. Genes are given as human symbols even where the study used another organism, and not in the table's order.

Column: 41467_2019_12713_MOESM6_ESM.xlsx-flat_sets_of_top_genes-Unnamed_79
Caption: GE dataset of human DLBCL samples available at time of this analysis with 498 patients**3**  Supplementary Data 3
Genes (992): AASS, ABCB9, ABCG5, ABHD4, ABTB1, ABTB2, ACAP1, ACHE, ACLY, ACSL4, ACTN2, ACTR2, ADAM33, ADAM9, ADAMTS5, ADARB1, ADCY1, ADCY9, ADD1, ADGRE1, ADRA1A, ADRA2A, ADTRP, AEN, AFTPH, AGFG2, AGPAT3, AHRR, AKAP17A, AKAP6, AKIRIN2, AKR1C1, ALDH16A1, ALDOB, ALG1, ALG13, ALKBH5, ALOX12, AMD1, AMPD3, ANGPTL1, ANK2, ANK3, ANKRD24, ANTXR2, APBB3, APCDD1, APOA5, APOL4, AQP4, ARFGEF2, ARHGAP21, ARHGAP22, ARHGAP26, ARHGAP29, ARHGDIA, ARHGEF10, ARHGEF15, ARHGEF37, ARHGEF5, ARID3B, ARL4C, ARL6IP5, ARMCX2, ARMCX3, ARMH3, ARSD, ART1, ARVCF, ASAP1, ASCL5, ASIC4, ASMTL, ATE1, ATG7, ATP11B, ATP2B2, ATP2B3, ATP5MF, ATPSCKMT, AXDND1, B3GNT3, B4GALNT4, B4GALT1, BAALC, BAIAP2L1, BAIAP3, BAX, BBS5, BCAS1, BCAT1, BCL11B, BCL2, BIVM, BMF, BMP4, BMP5, BRWD1, BTBD1, BTF3, BUD31, BZW2, C11orf96, C16orf78, C1QBP, C1RL, C1S, C1orf115, C22orf42, C2CD2L, C2orf72, C4A, C5orf15, C6orf120, C9orf72, CABYR, CACHD1, CACNA1A, CACNA1I, CACNA2D1, CALHM2, CALN1, CALR, CALU, CANX, CBFA2T2, CBR3, CBX2, CBX3, CC2D2B, CCDC149, CCDC3, CCDC40, CCDC59, CCDC7, CCDC71L, CCND2, CCR1, CCT4, CD164, CD200, CD22, CD36, CD3D, CD47, CD7, CD72, CDC42BPA, CDC50A, CDH1, CDH11, CDH6, CDK11B, CDKN1C, CDV3, CEACAM8, CELA2B, CELF3, CERS6, CES3, CFAP20DC, CFAP68, CFAP91, CFAP95, CFI, CHGA, CHMP3, CHMP6, CHODL, CHPT1, CHRM3, CHST12, CHST13, CIAO3, CIMIP2B, CLEC4A, CLIP1, CLN3, CLN5, CMKLR1, CMPK1, CMTM6, CNOT6L, CNTN1, COBLL1, COL13A1, COL27A1, COMMD1, COPA, COPZ1, COTL1, COX6A1, CPEB3, CPED1, CPLX2, CPPED1, CR1, CR2, CRABP1, CREB3L2, CRHR1, CRIP2, CSAD, CSMD1, CSNK1G1, CSRP3, CSTB, CTDSP2, CTLA4, CTSA, CWF19L1, CYP3A43, CYRIA, DAZ1, DCPH1, DCTD, DCUN1D1, DDIT4, DDX3Y, DEF8, DENND3, DENND5B, DEXI, DIP2C, DKK3, DLC1, DLGAP4, DLL1, DMWD, DNAH2, DNAH6, DNAJB11, DNASE2, DNER, DOCK5, DOK4, DPPA4, DRC9, DSE, DTD1, DTNA, DUSP1, DUSP16, DUSP5, DYNC1LI2, DZIP1L, EDDM3B, EFNB2, EGFL7, EHF, EIF1AY, EIF2S3, EIF4B, ELOVL1, EML4, ENOX2, ENPP3, EPB41L1, EPB41L3, EPHB2, EPM2AIP1, EPN1, EPS8, EPS8L1, ERBB2, ERCC6L2, ERG, ERI2, ERO1A, ERP29, ESAM, ESF1, EXOSC2, FABP3, FADS1, FADS2, FAM110D, FAM181B, FAM186A, FAM20A, FAM3C, FAM50B, FAM78B, FAM9C, FBLN7, FBN2, FBXL7, FBXO41, FCAR, FCGR2A, FCRL4, FDXR, FGF11, FGF5, FHIP2A, FHOD3, FKBP6, FLRT2, FNDC3A, FNIP2, FOXA2, FOXN3, FOXP1, FRMD4A, FRYL, FSTL3, FTCD, FXYD5, FYTTD1, GALK2, GALM, GARIN5B, GAS1, GAS7, GBA3, GCFC2, GCNT1, GFRA1, GGT6, GIMAP8, GLDC, GLI3, GLIS3, GLRX3, GNA12, GNAI1, GNAO1, GNAQ, GNG7, GPAT2, GPHN, GPR157, GPR82, GPR85, GPSM1, GPX1, GRAMD2B, GRB10, GRIN2D, GRK6, GRM8, GRTP1, GSN, GTF2I, GTPBP10, GUCA1B, GUCD1, GUCY1A2, GUCY1B1, GYPA, H1-10, HBA1, HBM, HCN1, HDDC2, HEATR3, HERPUD2, HEXB, HFE, HFM1, HIF3A, HIGD1A, HIVEP1, HK2, HLF, HMGA1, HMGA2, HMGCR, HMGCS1, HNMT, HOXA3, HOXA5, HOXA7, HOXC6, HPSE, HSD11B1, HSF4, HSFY1, HSP90B1, HSPA9, HTR3A, ICA1, IDI1, IDS, IFT57, IGFBP3, IGSF10, IKBIP, IL12A, IL27RA, IL6, ING4, INPP4B, INSR, INSYN2A, ITGA9, JAG1, JAK1, JAK3, JAM3, JMJD4, JUNB, KANK3, KATNIP, KCNA2, KCNB1, KCNC3, KCNH8, KCNIP2, KCNJ16, KCNMB1, KCNQ4, KCTD17, KDM4C, KDM5D, KIF1B, KIF25, KLF3, KLF5, KLHL36, KLK12, KLK14, KMT5C, KPNA4, KPNA6, KREMEN1, KYNU, L1CAM, LAMA2, LDOC1, LGALS2, LGALS9, LILRA5, LIM2, LIMD1, LIN7A, LINS1, LOXL3, LPAR1, LPAR6, LPGAT1, LPIN1, LRFN3, LRFN5, LRRC25, LRRC8C, LRRFIP1, LRRK2, LY9, LYNX1, MAD2L1, MAGEB1, MAGT1, MAML3, MAN2A1, MANF, MAP2K3, MAP2K7, MAP3K5, MAP3K8, MAP4K1, MAP4K4, MAP6D1, MAPK15, MAPKBP1, MARCKS, MAST4, MBTPS2, MDGA1, MED10, MEF2A, MEGF9, MESD, MEX3D, MGAT3, MICAL2, MINK1, MIOX, MIX23, MKNK2, MMP19, MNDA, MOB1A, MOB3B, MOBP, MOCS1, MON1B, MPI, MPV17L2, MR1, MRM1, MRPS18A, MT1F, MTDH, MTMR8, MTSS2, MUC20, MUC3B, MVK, MVP, MXRA7, MXRA8, MYCBP2, MYF5, MYO1D, MYOT, NAA15, NABP1, NACA, NAGA, NAP1L2, NAV1, NBEAL2, NCKIPSD, NCS1, NDST1, NECTIN3, NEU2, NEU3, NEUROD1, NFE2L1, NFYA, NFYC, NIBAN2, NKD1, NLGN3, NMNAT2, NOP53, NOX5, NPC1L1, NPHP1, NPW, NQO1, NR1H4, NR2E3, NR6A1, NRBF2, NRP2, NRXN1, NRXN3, NSFL1C, NT5C3A, NT5DC1, NT5DC4, NTMT1, NTRK2, NTS, NUDT4, NUMB, NUP54, NUS1, NXPH4, OPRK1, OR1I1, OSMR, OSTM1, P2RX2, P2RY1, P2RY10, PADI1, PAG1, PAK2, PARM1, PARP10, PARP15, PARVB, PCDH7, PCDHA10, PCNP, PCSK5, PDE1B, PDE1C, PDE3A, PDE4D, PDE8B, PDGFA, PDGFRB, PDK3, PDLIM5, PDS5A, PDXK, PEG3, PERM1, PERP, PEX13, PEX3, PFDN4, PGK1, PGK2, PGM5, PHACTR2, PHEX, PHF10, PHGR1, PHLDA1, PHLDB1, PICALM, PIGR, PIK3C2G, PIP4K2A, PITPNC1, PKD1L2, PKP3, PLA2G4C, PLA2G6, PLAAT3, PLAC9, PLAGL2, PLAU, PLBD1, PLCD1, PLCE1, PLCG2, PLCXD3, PLEKHA6, PLEKHB1, PLEKHH3, PLXNA4, PLXNB2, PM20D2, PNPLA3, PNRC1, PODXL2, POLR1D, POLR3H, POM121, POTEG, POU1F1, POU2F2, PP2D1, PPARD, PPP1CB, PPP1R9A, PPP2R2B, PRAME, PRDM8, PRELID3B, PRKAG1, PRKCH, PRKN, PRNP, PROCR, PROP1, PROX1, PRRC2A, PRSS22, PRUNE2, PRXL2C, PSEN2, PSORS1C2, PTCH1, PTGDR, PTGES, PTP4A2, PTPN1, PTPN11, PTPN14, PTPN21, PTPRB, PTPRE, PTPRM, PWP1, PWP2, QKI, R3HDM2, R3HDM4, RAB33A, RAB3D, RAB5C, RAB6B, RABEP2, RABGAP1L, RACK1, RAD50, RALGPS2, RAN, RANBP17, RANBP3, RAPGEF2, RAPGEF3, RASIP1, RASSF2, RASSF5, RASSF8, RBFOX3, RBM17, RBM3, RBM8A, RBMS2, RCHY1, RETNLB, RFLNA, RFLNB, RFX2, RGN, RGS12, RHBDD2, RHBDF1, RHEX, RHOF, RILPL1, RIMKLB, RIOX2, RMP64, RNASE6, RNASET2, RND3, RNF112, RNF114, RNF125, RNF17, RNF180, RNF217, RNF5, ROBO3, ROS1, RP9, RPAIN, RPF2, RPL10, RPL11, RPL12, RPL14, RPL15, RPL18, RPL19, RPL21, RPL22L1, RPL23A, RPL24, RPL36A, RPL37, RPL37A, RPL38, RPL39, RPL7, RPL7L1, RPS12, RPS18, RPS19BP1, RPS3A, RPS4Y1, RPS6KA3, RRBP1, RREB1, RRP9, RUNX1, S1PR1, S1PR4, SACK1E, SACK1H, SASH1, SASH3, SBNO2, SBSPON, SCML4, SCN2A, SCN3A, SCN9A, SCRG1, SCUBE1, SEC16B, SEC63, SELENOM, SELPLG, SEMA5A, SEMA7A, SENP6, SEZ6L2, SF3B3, SFRP1, SGIP1, SGTB, SH2D1A, SH3BP2, SH3KBP1, SH3RF1, SH3TC2, SHANK2, SHE, SHISA3, SHOX2, SIGLEC11, SIGLEC6, SIN3A, SKAP2, SLA, SLAMF7, SLC17A4, SLC1A5, SLC22A1, SLC22A14, SLC22A5, SLC23A2, SLC25A13, SLC25A3, SLC25A30, SLC27A5, SLC2A13, SLC35F2, SLC38A4, SLC39A3, SLC41A3, SLC4A4, SLC4A5, SLC4A7, SLC66A3, SLC6A3, SLC6A8, SLC7A11, SLCO2B1, SLFN12, SLFN5, SLN, SMIM11, SMS, SMYD2, SNX2, SNX3, SNX5, SNX9, SOAT2, SOCS1, SOCS3, SORBS1, SORT1, SOX4, SOX9, SPATA13, SPATA18, SPSB1, SRD5A3, SRGAP1, SRI, SRL, SRP19, SRPRA, SRSF11, SSH1, SSH2, SSPN, ST3GAL1, ST6GAL2, STARD13, STARD4, STC2, STK16, STK31, STX4, STX7, SUGP1, SULT1A3, SULT1B1, SULT4A1, SURF4, SYNE3, SYT7, TACSTD2, TAF13, TAF1D, TANC1, TARP, TBC1D16, TBC1D21, TBC1D22A, TBC1D5, TBCD, TBL1X, TCEAL8, TCL1B, TCTN3, TDRP, TENM1, TES, TEX11, TFCP2, TFPI, TGDS, TGFB2, TGM2, THAP6, THBS1, THOC2, THRA, THRB, THSD7A, THSD7B, TICAM2, TIMM13, TIMM17A, TLE1, TLK2, TLR5, TM6SF2, TM9SF3, TMEM114, TMEM135, TMEM150C, TMEM151A, TMEM171, TMEM18, TMEM273, TMEM43, TMEM50A, TMF1, TMPRSS3, TMPRSS6, TMTC1, TNF, TNFRSF10C, TNFRSF25, TNFSF10, TNIK, TNP2, TNPO1, TNPO2, TOMM70, TONSL, TPD52, TPD52L3, TPI1, TPM1, TPM2, TPSG1, TRABD, TRAF3, TRAF3IP3, TRIM2, TRIM4, TRIM62, TRIP10, TRMT9B, TRPA1, TSPAN5, TSPY1, TSPYL4, TTC3, TTC39B, TTLL9, TXNDC5, UBA5, UBE2D2, UBE2H, UBE3C, UCHL5, UCN, UGCG, ULK4, UNC119, UNC13D, UNC5C, USP3, USP36, USP7, USP9Y, UTY, VAMP3, VDAC1, VDAC2, VSIG10L, VTA1, WASHC4, WDFY4, WDR26, WIPI1, WNK1, WNT6, WWOX, WWP2, XK, ZBTB24, ZBTB38, ZC3H12D, ZC3H7B, ZDHHC21, ZFY, ZGPAT, ZMIZ1, ZMYND11, ZNF117, ZNF32, ZNF335, ZNF460, ZNF502, ZNF512B, ZNF75D, ZNF771, ZNF775, ZNF777, ZNF80, ZNF865, ZYG11B

Column: 41467_2019_12713_MOESM6_ESM.xlsx-flat_sets_of_top_genes-Unnamed_80
Caption: GE dataset of human DLBCL samples available at time of this analysis with 498 patients**3**  Supplementary Data 3
Genes (23): AHNAK, CCN5, COL8A1, COLEC12, EDIL3, FBLN1, FBN1, FGF14, FN1, ISM1, ITGBL1, MFAP5, MGP, MS4A6A, NOX4, NTM, NTRK2, OMD, PRELP, PTPRG, SDK1, SFRP2, SFRP4

Column: 41467_2019_12713_MOESM6_ESM.xlsx-flat_sets_of_top_genes-Unnamed_81
Caption: GE dataset of human DLBCL samples available at time of this analysis with 498 patients**3**  Supplementary Data 3
Genes (7): ADAMTS1, G0S2, IL33, PDPN, SLC39A8, STEAP3, TNC

Column: 41467_2019_12713_MOESM6_ESM.xlsx-flat_sets_of_top_genes-Unnamed_82
Caption: GE dataset of human DLBCL samples available at time of this analysis with 498 patients**3**  Supplementary Data 3
Genes (832): AAMDC, ABCA1, ABI2, ACAA2, ACACB, ACBD5, ACOT9, ACSL1, ACVR1B, ADAM10, ADAM17, ADAM8, ADAM9, ADAMTS2, ADAMTS5, ADGRF5, ADM, AFF1, AGFG1, AGRN, AHNAK, AKAP10, AKAP13, AKT3, ALKBH3, ALOX15B, AMMECR1, ANKFY1, ANKMY1, ANKRD28, ANKS1A, ANKZF1, ANP32B, ANPEP, ANTXR2, ANXA1, AP1G2, APBB2, APLP2, APOLD1, APP, ARG2, ARHGAP1, ARHGAP12, ARHGAP18, ARHGAP21, ARHGAP24, ARHGAP26, ARHGAP6, ARHGEF12, ARHGEF40, ARHGEF7, ARID5B, ARL4A, ARMCX1, ASAP3, ASXL1, ATF2, ATF7, ATG13, ATG16L2, ATP11B, ATP2A2, ATP2C1, ATP6V1H, ATXN1, ATXN3, AUH, AVIL, AVPI1, AZI2, BAG6, BARD1, BBS2, BBS5, BBX, BCAP29, BCAP31, BDH2, BDP1, BEX4, BICD2, BLTP1, BLTP2, BLVRA, BNIP3L, BPTF, BRD1, BST1, BUB1, C15orf61, C1R, C1orf21, C2, C3AR1, C3orf52, C6orf89, CA5B, CACNB2, CALCOCO2, CAMTA1, CAPZA1, CASP10, CASP6, CAV1, CC2D2A, CCAR1, CCDC18, CCDC6, CCDC93, CCL5, CCND3, CCNY, CCPG1, CCR2, CCR5, CD109, CD163, CD302, CD44, CD55, CD84, CD86, CD8A, CDC42BPA, CDK13, CDK19, CDO1, CEBPD, CENPU, CEP120, CEP162, CEP295, CEP68, CEP89, CERCAM, CERS6, CFAP54, CFD, CFH, CFL2, CFLAR, CHD6, CHD9, CHST11, CHST3, CHST5, CIRBP, CITED2, CLASP1, CLEC4E, CLEC7A, CLIP4, CLMN, CLN5, CLNS1A, CLOCK, CNIH4, CNTNAP3, COL4A1, COL4A2, COL4A3, CPD, CPEB3, CPM, CPNE2, CREB5, CREBRF, CSGALNACT2, CSNK1A1, CTBP2, CTBS, CTLA4, CTNNB1, CTNNBL1, CTTNBP2NL, CUL4B, CXCL13, CXCR4, CYBB, CYBRD1, CYP20A1, CYP4B1, CYRIA, D2HGDH, DDIT4, DDX39B, DEPP1, DERL2, DHRS7, DIP2A, DIP2B, DLEC1, DNAJC1, DNAJC14, DNAJC3, DNASE1L1, DOCK11, DOCK5, DPH1, DPYD, DST, DSTN, DUSP1, DUSP16, DYNC2I1, ECHS1, ECSCR, EFCAB13, EHD2, EHMT1, EIF4G3, ELF1, ELF2, ELP3, EME2, EMILIN2, EPS15, ERAP2, ERGIC1, ERGIC2, ERLEC1, ERMN, ETV7, EVI2A, EVI5L, EXOSC1, EZR, FAF1, FAM13A, FAM162B, FAM174B, FAM217A, FAM222B, FAM228B, FAM76B, FAM89A, FAM8A1, FAR2, FBXO28, FBXO32, FBXO38, FCGR2A, FCGR2C, FEZ2, FGD3, FGFBP3, FHL5, FKBP15, FKBP5, FLI1, FLOT2, FLVCR2, FMN1, FMNL2, FN1, FNDC3B, FNIP1, FOXN2, FOXN3, FOXO3, FOXRED1, FRAT1, FRMD4B, FRYL, FZD4, GABARAPL1, GALNT15, GAS7, GATAD1, GBGT1, GCNA, GDPD5, GGNBP2, GK, GLDN, GLUL, GNAT2, GOLIM4, GOLM2, GOSR2, GPX1, GRK3, GSN, GSPT1, GSTO1, GTF2H1, GTPBP1, GZMK, H3C1, HECTD1, HERC2, HFE, HIF1AN, HIF3A, HIP1, HIPK1, HLA-A, HLA-B, HLA-C, HLA-DRB1, HLA-F, HLA-G, HOOK3, HSD17B11, HSD17B12, HSD17B4, IAH1, IFFO1, IFI44, IFIT2, IFIT3, IFT57, IFT74, IFTAP, IGF1R, IL1R1, IL1R2, IL6ST, IL7R, ILK, IMMP1L, INPP5B, INPP5D, INSIG2, INTU, IQGAP1, IRAK3, IRS2, ISG20, ITCH, ITFG1, ITPKC, JADE3, JMJD1C, JMJD7-PLA2G4B, JMY, KAT6A, KAT6B, KCNE3, KCNRG, KDSR, KIAA0930, KIDINS220, KIF13A, KIFAP3, KIZ, KLC1, KLF11, KLF15, KLF7, KLF9, KLHDC2, KLHDC7A, KLHL24, KLHL6, KLRC3, KLRK1, KMT2C, KTN1, LAMA2, LAMB1, LAMC1, LAMP1, LANCL2, LAPTM5, LARP7, LEPR, LEPROT, LEPROTL1, LIN52, LMAN2L, LMLN, LONP2, LRCH2, LRCH4, LRRC37B, LRRFIP1, LSM14A, LTBP1, LUC7L, LUC7L3, LUZP1, LYST, MAFB, MAGT1, MAML3, MAN2A2, MANBA, MAOA, MAP1LC3B, MAP2K1, MAP3K13, MAPK10, MAPK14, MARVELD1, MAVS, MBD4, MBOAT2, MCTP2, MDH1, MDM2, MDP1, MECOM, MECP2, MED23, MED6, MEF2A, MEF2C, MEGF9, MERTK, MET, METTL9, MFGE8, MFN1, MGAT1, MIA3, MIS18BP1, MKKS, MLLT10, MLLT3, MMGT1, MMP2, MMUT, MOCS1, MR1, MRPS10, MS4A4A, MS4A6A, MTMR6, MTSS1, MUC6, MXD4, MXI1, MYO15B, MYO18A, N4BP2L1, NADSYN1, NAMPT, NCKAP1, NCOA7, NDUFB2, NECAP2, NEDD9, NEK1, NEXN, NF1, NFE2L1, NFIL3, NHLRC3, NICN1, NID1, NKTR, NLK, NME7, NOX4, NPIPB3, NPR3, NPTN, NPTX2, NRBP2, NRP2, NSFL1C, NTAN1, NUDT16, NUDT9, NUFIP2, NUTM1, OBSL1, OGFRL1, OLFML2B, ORAI3, ORMDL1, OS9, OSBPL3, OSTM1, P2RY12, PACSIN2, PALM2AKAP2, PAQR8, PARP11, PARP6, PAWR, PBDC1, PBX3, PCDHAC2, PCGF3, PCNX1, PDCD6IP, PDE4DIP, PDE7A, PDK3, PDK4, PDPK1, PDPR, PEAK1, PER1, PET100, PEX1, PEX14, PEX5, PGAP1, PHC2, PHF10, PHF12, PHF20, PHF21A, PHKB, PHLDB2, PIAS1, PICALM, PIGM, PIGS, PIGT, PIK3C2A, PIK3IP1, PKD2L2, PKN2, PLA2G12A, PLAGL1, PLEKHA7, PLEKHG1, PLIN2, PLIN5, PLSCR1, PML, PMP22, PNPLA7, PNPLA8, POLDIP2, PON2, POSTN, PPFIA1, PPP1CB, PPP1R21, PPP1R3E, PPP1R9A, PPP2R1A, PPP2R2A, PPP2R3A, PRCD, PRKAG2, PRKCD, PROCR, PRPF40A, PRPH2, PRR14L, PRRG1, PSEN1, PSMA7, PSMD12, PSPC1, PTEN, PTPN11, PTPN12, PTPN18, PTPRM, PTTG2, PUM1, PXYLP1, QKI, RAB14, RAB27A, RAB31, RAB9A, RAC1, RAD17, RALB, RALGAPA1, RANBP9, RAPGEF2, RASSF8, RBIS, RBM25, RBM26, RBM45, RBMS1, RBMS2, RBPJ, RC3H2, RCAN1, RCOR3, RCSD1, RECK, RERE, RGS1, RGS18, RHOBTB3, RHOJ, RHOQ, RIC1, RIMOC1, RIN2, RNASE4, RNASE6, RNF13, RNF130, RNF14, RNF144B, RNF169, RNF216, RNMT, RNPC3, RNPEP, RPAP1, RPL13A, RPS6KA2, RRAGC, RSF1, RSRC2, RUBCN, RUNDC3B, RUNX1, S100A4, S100PBP, SAMD4B, SAMD8, SANBR, SAP18, SAP30, SAT1, SBF2, SCAMP1, SCAMP2, SCFD1, SCIMP, SCML1, SDF2, SDHA, SEC14L1, SEL1L, SERINC1, SERINC3, SESN1, SFXN3, SGMS2, SH3D19, SH3PXD2B, SHROOM4, SIDT2, SIGLEC10, SIGLEC9, SIN3B, SLA, SLC11A1, SLC16A6, SLC19A2, SLC1A3, SLC22A15, SLC25A37, SLC36A4, SLC41A2, SLC44A1, SLC4A7, SLC7A8, SLCO3A1, SLITRK4, SMAP2, SMC3, SMCHD1, SMIM3, SMN1, SNAI2, SNAP29, SNRNP200, SNRPN, SNX13, SNX30, SNX9, SOAT1, SOCS5, SORBS3, SORT1, SOX17, SPAG5, SPAG9, SPATA13, SPATA6, SPIDR, SPRY1, SRGAP1, SRGAP2, SRGAP2B, SRGAP2C, SRGN, SRRM2, SRSF11, SRSF5, SSH2, STAB1, STAG3, STARD13, STARD5, STAT5A, STEAP3, STEAP4, STK38, STX11, STX3, SUPT6H, SUPT7L, SYNE2, SYNE3, SYNRG, SYTL3, TACC1, TAOK1, TAPT1, TARS3, TBC1D1, TBC1D14, TBC1D16, TCAF1, TCF25, TCF7L2, TCIRG1, TCN2, TDRD3, TES, TFPI, THRA, TIPARP, TK2, TLK2, TLR2, TLR4, TLR5, TM2D1, TMEM121B, TMEM123, TMEM127, TMEM131L, TMEM14C, TMEM165, TMEM204, TMEM268, TMEM47, TMEM72, TMEM80, TMEM87A, TMEM91, TMT1A, TMTC1, TMTC3, TNFSF13, TNFSF8, TNS1, TNS2, TP53I3, TPM3, TRAPPC1, TRIM13, TRIO, TRIQK, TRPM7, TSC1, TSC22D1, TSC22D3, TTC17, TTC23, TTC3, TULP3, TUT7, TXNIP, UBE2B, UBE2R2, UBE3A, UBE4A, UBR3, UEVLD, UGGT2, USP34, USP53, UTRN, VAMP3, VCPIP1, VGLL3, VIPAS39, VMA12, VPS13A, VPS26A, VPS41, VSIG10L, VSIG4, VSIR, VWF, WASF2, WASHC2A, WASHC3, WASHC4, WDR13, WDR26, WDR27, WDR73, WEE1, WIPI1, WNK1, YBX3, YPEL2, ZBED11, ZBTB16, ZBTB20, ZCCHC2, ZCCHC24, ZDHHC13, ZDHHC17, ZDHHC2, ZDHHC20, ZFAND5, ZFHX3, ZFP36L2, ZFYVE21, ZGRF1, ZMYM6, ZMYND8, ZNF12, ZNF189, ZNF205, ZNF254, ZNF318, ZNF333, ZNF358, ZNF410, ZNF44, ZNF540, ZNF638, ZNF697, ZNF709, ZNF831, ZNF846, ZNHIT3, ZYG11B

Column: 41467_2019_12713_MOESM6_ESM.xlsx-flat_sets_of_top_genes-Unnamed_83
Caption: GE dataset of human DLBCL samples available at time of this analysis with 498 patients**3**  Supplementary Data 3
Genes (1535): AAK1, ABCA8, ABCB9, ABCC3, ABCC4, ABCE1, ABCF2, ABCG8, ABHD12, ABHD16B, ABRAXAS1, ACAA2, ACAD10, ACAD8, ACAN, ACO2, ACOT11, ACOT7, ACOX1, ACR, ACRV1, ACSF3, ACSM1, ACTN2, ACTR3, ADAM12, ADAM22, ADAM28, ADARB1, ADARB2, ADAT3, ADCY1, ADD2, ADGRL1, ADGRV1, ADH4, ADH6, ADO, ADRA2A, AFG2A, AGAP4, AGFG2, AGK, AGXT, AHCYL1, AHR, AHSP, AJUBA, AK2, AK7, AKAP7, AKIRIN1, AKR1C4, AKT1S1, ALDH18A1, ALDH5A1, ALDH6A1, ALOX15, ALPK2, AMD1, AMER2, AMPD2, ANAPC13, ANGPTL1, ANK1, ANKRD13B, ANKRD29, ANKRD46, ANKRD6, ANKRD7, ANKUB1, ANPEP, ANXA11, ANXA9, AP1M2, AP1S3, AP2S1, APEX1, APEX2, API5, APOA2, APOA5, APOBEC2, APRT, ARHGAP23, ARHGEF10, ARHGEF2, ARHGEF38, ARID2, ARL17A, ARL4D, ARMC3, ARMC5, ARMH1, ARPC2, ARPP21, ARTN, ASB5, ASIC3, ASPNAT, ATAD2, ATAD2B, ATAD3B, ATF1, ATF2, ATG12, ATG4D, ATP10A, ATP2B1, ATP2B3, ATP5MC2, ATP5MC3, ATP6V1E1, ATP6V1G3, ATP8A2, ATPSCKMT, ATR, ATRNL1, AUTS2, AVPR1B, AXIN1, B4GALT3, B9D1, BANF1, BARX2, BATF, BATF2, BCAP29, BCL10, BCL11A, BCL2A1, BCL3, BCL9L, BDH1, BEND3, BEND5, BHLHE22, BHLHE40, BID, BIRC7, BMP1, BMP15, BMP2K, BMP5, BMP6, BMP7, BPHL, BPI, BPIFA3, BRAP, BTBD16, BTD, BTF3, BZW1, BZW2, C11orf58, C16orf54, C1QBP, C1orf50, C22orf31, C3orf70, C4BPB, C4orf33, C5orf63, C8orf33, C9orf40, CA8, CABLES1, CACFD1, CACNA1B, CACNG3, CACNG4, CACYBP, CALHM6, CAMK2G, CANX, CAPZB, CBX5, CCDC110, CCDC138, CCDC172, CCDC181, CCDC185, CCDC190, CCDC198, CCDC22, CCDC30, CCDC51, CCDC80, CCDC85B, CCDC86, CCDC88C, CCL11, CCL2, CCL21, CCL8, CCN1, CCNJ, CCNT1, CCR9, CCT2, CCT6A, CD1B, CD40, CD40LG, CD5L, CD6, CD83, CDC25A, CDH22, CDH24, CDH9, CDHR5, CDKL1, CDRT4, CELA3A, CEMIP, CENPV, CEP41, CFAP100, CFAP263, CFAP410, CFAP47, CFAP53, CFAP57, CFAP61, CFAP74, CFAP90, CFAP95, CFAP97, CHAF1A, CHAMP1, CHD1, CHI3L1, CHMP4A, CHP2, CHRDL2, CHRNA10, CHRNA7, CHRNB4, CHTOP, CIAO2B, CIB2, CIMAP1A, CIMAP1D, CISD3, CKAP2, CLCN4, CLEC4A, CLEC4M, CLINT1, CLN6, CLPTM1, CLPTM1L, CLUL1, CNOT2, CNPY1, CNPY4, CNR2, CNTLN, COBL, COBLL1, COL13A1, COL1A1, COL22A1, COL24A1, COL4A6, COMT, COPS9, COQ8A, CORO1B, COX4I1, CPA1, CPLX2, CPN1, CPSF3, CPSF4, CRACD, CRACDL, CRB1, CRCP, CREB3L1, CREB3L3, CRHR1, CRLF3, CRTC2, CSNK1G2, CSNK2A2, CST8, CT83, CTCF, CTRB2, CTSS, CTU2, CTXN3, CUX1, CUX2, CWF19L1, CXCL1, CXCL12, CXCL5, CXCL8, CXCR5, CXXC5, CYB561A3, CYB5D1, CYCS, CYFIP2, CYLD, CYP4F11, CYP7A1, CYRIB, CYTH2, DAZAP1, DBH, DCAF4, DCAF7, DCAF8, DCHS1, DCLK2, DCLRE1B, DCP1B, DCTN1, DCTPP1, DDN, DDX25, DDX52, DDX6, DECR2, DEFA6, DENND2A, DENND5B, DERL1, DES, DGKG, DHRS11, DHRS7, DHRS9, DHX33, DHX35, DHX37, DHX9, DIAPH3, DIMT1, DIRAS3, DIS3L, DLGAP2, DLK1, DLX4, DMAC2, DMGDH, DMKN, DMP1, DMRT3, DNA2, DNAAF1, DNAH1, DNAH17, DNAH2, DNAH5, DNAI4, DNAJA1, DNAJA2, DNAJC12, DNAJC21, DNAJC8, DNAL1, DNALI1, DNASE1L3, DNPH1, DNTT, DOLK, DOT1L, DPF3, DPP9, DPYSL3, DRG2, DSCC1, DUS4L, DXO, DYRK2, E2F1, EARS2, EBP, EBPL, ECE1, EEF1AKMT2, EEF1AKMT3, EFCAB6, EFNB3, EGLN2, EGR1, EGR3, EHBP1L1, EHD1, EHD3, EIF2B3, EIF3A, EIF3J, EIF3M, EIF4EBP2, ELAVL3, ELF4, ELOB, ELOF1, ELOVL2, EML4, EMX1, ENO1, ENO3, ENOX1, ENOX2, ENTHD1, ENTR1, EPB41L4B, EPHB3, EPM2A, EPRS1, EPS15L1, ERCC8, ERF, ERH, ERLN, ERN2, ERVH48-1, ESCO2, ESD, ESR1, ESRRB, EVPL, EVPLL, EXOG, EXOSC2, EXOSC4, FAAH, FAAP20, FADS1, FAM149A, FAM161B, FAM194C, FAM20B, FAM53A, FANCA, FANCB, FANCG, FBF1, FBL, FBLIM1, FBXL18, FBXO28, FBXO44, FBXW2, FBXW4, FCN2, FDCSP, FDFT1, FGB, FGF23, FGF5, FH, FIGNL1, FKBP11, FKBP4, FKBPL, FLNA, FLRT2, FLYWCH2, FMO3, FOLH1, FOXG1, FOXP1, FOXP4, FPR2, FRK, FSHR, FSTL4, FTCD, FTSJ1, FUT8, FXR1, FXYD2, FZD3, G3BP1, G3BP2, GABBR1, GABRA1, GABRA4, GALNT1, GALNT9, GALR2, GARIN5B, GATM, GBP1, GCFC2, GCH1, GCSH, GDAP1, GDF11, GEMIN6, GEN1, GFRA3, GGT7, GGTA1, GH1, GIMAP4, GIMAP5, GIMAP6, GINS2, GINS3, GIP, GJA8, GLI3, GLRA1, GNL3L, GOLGA6L2, GP2, GP6, GP9, GPC2, GPR155, GPR157, GPR32, GPX2, GRAP, GREM1, GREM2, GRIN1, GRIP1, GRK6, GRPEL2, GRSF1, GRWD1, GSTA3, GTF2H3, GTF3A, GTF3C2, GTF3C3, GTPBP10, GTPBP4, GTSF1, GTSF1L, GUCY1A1, GUF1, GYPA, H1-5, H1-7, H2AB3, H2AC7, H2AX, H2BC11, H2BC15, H4C9, HAAO, HACL2, HAP1, HAPLN1, HAUS7, HBD, HBEGF, HDC, HERC2, HEY2, HGH1, HHIPL1, HIC2, HIVEP3, HKDC1, HLA-DQB1, HLA-DQB2, HLF, HMGA1, HMGA2, HMGB3, HMGN3, HMHB1, HNRNPA1, HNRNPAB, HNRNPK, HNRNPLL, HOXA1, HOXA13, HOXB13, HOXB6, HOXC11, HPDL, HPS1, HS2ST1, HS3ST3A1, HSCB, HSD11B1, HSD11B1L, HSD17B10, HSF5, HSFY1, HSP90AA1, HSPA8, HSPA9, HSPB6, HSPE1, HSPH1, HTR1E, IBA57, ICE1, ID4, IDH3A, IDS, IER5, IFITM10, IFNAR2, IGF1, IGFBP1, IGK, IGSF6, IGSF8, IKZF1, IKZF4, IL1A, IL21R, IL23R, IL2RG, ILDR2, ILRUN, ING5, INHBA, INPP4B, INPP5F, INTS9, IQCB1, IRF1, ISG20L2, ITGA11, IVNS1ABP, JAGN1, JAK1, JAK3, JMJD8, JRK, JUN, KANK2, KAT6A, KBTBD6, KCNAB3, KCNB1, KCNC3, KCNJ5, KCNK10, KCNK12, KCNK15, KCNMB4, KCNQ4, KCNS2, KCNV2, KDM2A, KDM3B, KDSR, KERA, KHSRP, KIAA0408, KIF26B, KIF2A, KIR2DL2, KIR2DS4, KIR3DL1, KIR3DL2, KLF14, KLHDC10, KLHL1, KLHL20, KLK4, KMT5A, KRAS, KRI1, KRR1, KRT33A, KRT82, KRTAP4-4, KSR2, KYNU, L3MBTL2, LAMC2, LAMP5, LANCL2, LAP3, LARP1B, LARP4, LARS1, LAS1L, LASP1, LAX1, LCOR, LCP1, LCT, LDLRAD4, LELP1, LETM1, LGMN, LHFPL5, LIG1, LIG3, LILRA4, LIMD2, LIMK1, LIPJ, LITAF, LKAAEAR1, LMAN1L, LMOD2, LNP1, LPCAT4, LRP8, LRPPRC, LRRC63, LRRC72, LRRCC1, LSAMP, LSG1, LTC4S, LTV1, LURAP1, LUZP4, LYLDT1, LYPLA2, LZTS1, MACROD2, MAEL, MAFF, MAG, MAGEA11, MAGEB1, MAGEB18, MAGEC2, MAJIN, MAN1B1, MAP1LC3A, MAPK15, MAPKAPK3, MARCKS, MASP1, MATR3, MBD1, MBNL1, MC5R, MCCC2, MCM10, MCM4, MCM6, MCM7, MDH2, MEAK7, MEIOC, MEMO1, MESP2, METAP1D, METTL1, METTL13, METTL16, METTL2B, METTL6, MEX3A, MFAP3L, MFAP5, MICALL1, MIEF2, MIMS1, MIS18A, MIX23, MKRN2, MLF2, MMD, MMP1, MMP12, MMP14, MOB1A, MOGAT2, MORC2, MOSMO, MOSPD1, MPDU1, MPP2, MRE11, MREG, MRM2, MRM3, MRPL18, MRPL20, MRPL36, MRPL9, MRPS25, MRPS27, MRTO4, MS4A1, MS4A15, MS4A5, MST1, MTBP, MTCL2, MTCP1, MTHFD1L, MTHFS, MTIF3, MTRF1L, MTX2, MUC12, MUC17, MUC4, MYBL2, MYBPC1, MYCN, MYEF2, MYH1, MYO19, MYOM2, MYPN, NAA10, NAA15, NAA25, NAB2, NABP1, NACC1, NADK, NADK2, NAF1, NAIF1, NALCN, NARS1, NBN, NCAPH2, NCBP2, NCKIPSD, NCOA5, NDST4, NDUFAF2, NDUFAF4, NEB, NEBL, NECTIN4, NEDD1, NEK6, NELFA, NELL1, NEU2, NEURL1, NEXMIF, NFATC2IP, NFKBIB, NGB, NHP2, NIBAN3, NIFK, NIPA2, NKAIN2, NKAIN3, NKRF, NLE1, NLGN1, NLN, NLRP4, NLRP5, NME1, NMT1, NOC2L, NOC3L, NOCT, NOG, NOL9, NOLC1, NOP53, NOP56, NOP9, NOS1, NOS1AP, NOTCH1, NOVA2, NPAS2, NPAS3, NPC1L1, NPM1, NPPC, NPRL3, NPY, NR2C1, NR6A1, NRBF2, NRG1, NRP2, NRXN1, NRXN2, NSUN2, NT5C1B, NT5C3B, NTMT1, NTNG2, NUDCD2, NUDT16L1, NUP210, NUP54, NUP62, NXNL1, NXPH1, NXT1, NYAP1, NYX, OCA2, OCEL1, ODC1, OIP5, OLFM1, ONECUT3, OR2H1, OR6B1, ORC6, OSBPL7, OSGEPL1, OVGP1, OXCT2, OXLD1, P2RY10, PABPC1, PADI4, PAK1, PAK5, PANX2, PARP16, PATZ1, PAXIP1, PCARE, PCBD2, PCDHA9, PCDHB12, PCDHGC3, PCDHGC4, PDCD2, PDCL2, PDE12, PDE5A, PDLIM3, PDX1, PENK, PEX5L, PFAS, PFKP, PGAM5, PGBDF, PGLS, PGLYRP1, PGLYRP2, PHC3, PHEX, PHF14, PHF20L1, PHGR1, PHLDA2, PID1, PIGG, PIGR, PIK3CD, PIM1, PIM2, PIP5KL1, PITPNM2, PKIA, PLA2G2D, PLA2G5, PLA2G7, PLAU, PLCE1, PLCXD1, PLD4, PLEK, PLEKHG2, PLEKHG6, PLOD2, PLPP4, PLPP5, PLPPR1, PLXDC1, PMPCB, PNKD, POGK, POLE3, POLR1F, POLR1H, POLR2E, POLR2M, POLR3K, POP5, POU5F1B, PPARA, PPAT, PPHLN1, PPID, PPIF, PPM1J, PPP1CC, PPP1R16A, PPP1R16B, PPP1R9B, PPP2R2C, PPP2R3B, PPP2R5D, PRAME, PRDM12, PRDM15, PRDM4, PRDM6, PRELID1, PRKAA2, PRKCA, PRLH, PRND, PRPS2, PRR23E, PRRT1, PRSS16, PRXL2B, PSMA1, PSMA8, PSMB2, PSMD14, PSMD3, PSME3, PSPH, PTCH1, PTGER3, PTGES3, PTGS2, PTHLH, PTP4A1, PTPN2, PTPRC, PTPRF, PTRHD1, PUM3, PUSL1, PYGO1, QRICH2, QTRT2, R3HDM1, RAB29, RAB3C, RAB42, RABGAP1L, RAC2, RAD18, RAD9B, RALGPS2, RAMP1, RANBP3, RANGRF, RAP1A, RAPGEF6, RARRES1, RASAL1, RASGRF1, RASGRP1, RASSF4, RBL2, RBP5, RC3H1, RECQL5, REG1B, RER1, RFC5, RFFL, RFX5, RFXAP, RGS10, RGS14, RGS5, RGS7, RHCE, RHNO1, RHOF, RIMBP3, RIMS2, RING1, RIOX2, RITA1, RNASEH2B, RND1, RNF138, RNF17, RNF212, RNF4, RNF41, RNF5, RNGTT, RO60, ROBO2, RPE, RPIA, RPL10A, RPL13A, RPL22L1, RPL28, RPL35A, RPL37, RPL37A, RPL7, RPLP0, RPS14, RPS24, RPS29, RPUSD3, RRAS2, RRP1B, RRP7A, RSPH10B, RSPH6A, RTF1, RTP1, RUFY1, SALL4, SAMD9L, SBNO1, SCMH1, SCP2, SDAD1, SDHAF1, SDHAF4, SDK2, SEBOX, SEC11C, SEC14L2, SEC14L4, SEC23B, SEC61B, SEH1L, SELL, SEMA3A, SEMA4F, SEMA4G, SEMA7A, SERBP1, SERF2, SERP2, SERPINB1, SERPINB13, SERPINB6, SERPINC1, SERPINE2, SET, SF3A1, SF3B3, SF3B6, SFPQ, SFRP2, SFXN2, SGTB, SH2B2, SH2D3C, SH3BP1, SH3GL3, SH3PXD2A, SHISA3, SHLD1, SIGLEC6, SIGMAR1, SIM1, SINHCAF, SIRPB1, SIRT6, SIT1, SIX3, SLAMF7, SLAMF9, SLC10A2, SLC12A3, SLC12A5, SLC12A8, SLC13A3, SLC14A2, SLC16A1, SLC17A7, SLC1A4, SLC22A23, SLC22A3, SLC22A7, SLC25A32, SLC25A45, SLC25A46, SLC25A5, SLC26A7, SLC27A5, SLC30A8, SLC31A1, SLC35A4, SLC35G1, SLC38A5, SLC39A10, SLC39A6, SLC39A8, SLC40A1, SLC45A3, SLC48A1, SLC5A1, SLC5A3, SLC6A11, SLC6A8, SLC7A14, SLC7A6, SLC8A1, SLC8B1, SLCO1A2, SLFNL1, SLITRK1, SMAD9, SMIM15, SMIM21, SMIM8, SMOX, SMPD3, SMTN, SMU1, SNAP25, SNCA, SNCB, SNRPD1, SNRPD2, SNRPE, SNRPG, SNU13, SNX29, SOCS4, SORBS2, SORCS1, SPATA19, SPATA21, SPATA22, SPATA31C2, SPCS2, SPIB, SPIDR, SPINK2, SPMIP6, SPSB2, SPTLC1, SQSTM1, SRM, SRPK1, SRPRB, SRRT, SRSF10, SRSF3, SRSF6, SSTR2, SSX2IP, SSX3, ST13, ST3GAL2, ST6GAL1, ST8SIA1, STAT1, STIMATE, STIP1, STK32A, STMN1, STON2, STRC, STRIP2, STRN, STYX, SUB1, SULT1C2, SUMO2, SURF6, SV2B, SYDE1, SYNCRIP, SYNDIG1, SYNE3, SYNPO2, SYNPO2L, SYTL5, TADA1, TADA2A, TADA2B, TAF4B, TAFA2, TARBP2, TARP, TASL, TASOR2, TAT, TBC1D10A, TBC1D9B, TBL1XR1, TBX1, TBX20, TBXA2R, TC2N, TCAIM, TDG, TDO2, TDP1, TDRD6, TESC, TESPA1, TEX264, TEX35, TFAM, TFB2M, TFE3, TGM5, THEM4, THEMIS, THG1L, THOC3, THOC7, THSD4, THY1, TIMM44, TIMM50, TINAG, TIPRL, TJP3, TKT, TLK1, TLR9, TM9SF1, TMCC3, TMED2, TMEM116, TMEM130, TMEM132A, TMEM132B, TMEM138, TMEM144, TMEM161A, TMEM176B, TMEM177, TMEM182, TMEM218, TMEM238, TMEM44, TMEM54, TMEM61, TMEM64, TMEM70, TMEM79, TMEM86A, TMSB15A, TNFRSF11B, TNFRSF17, TNFRSF25, TNFRSF6B, TNFRSF9, TNFSF10, TNFSF11, TNFSF13B, TNFSF15, TNFSF18, TNIP3, TNNI2, TNNT3, TNP2, TOE1, TOMM5, TOP1, TOP1MT, TOR1AIP2, TOR3A, TOX3, TP53, TP63, TP73, TPCN1, TPD52L3, TPGS2, TPM3, TPM4, TPR, TRAF1, TRAF3IP3, TRAF7, TRAPPC4, TREML2, TRIM10, TRIM11, TRIM29, TRIM36, TRIM61, TRIM63, TRMT1, TRMT10B, TRMT44, TROAP, TRPC4AP, TRPC5OS, TRPM3, TRPM6, TSC22D1, TSEN15, TSEN54, TSLIG3C, TSNAX, TSPAN10, TSPAN11, TSPAN16, TSPAN9, TSSK1B, TSSK6, TTC23, TTC23L, TTC38, TTC4, TTLL10, TTLL13, TTLL5, TTN, TUB, TUBB, TUBB2A, TUBB2B, TUBG1, TULP2, TWF2, TYRO3, TYW3, U2AF1L4, UBA2, UBA5, UBB, UBE2G1, UBE2I, UBE2J1, UBE2L3, UBE2N, UBE2NL, UBE2Q1, UBE2V1, UBE2W, UBE3C, UBLCP1, UBR4, UBTF, UCP3, UGGT2, UGT1A10, UHMK1, UHRF1, UNC79, UNC80, UNG, UPK3B, UPP2, UQCC2, URB1, URGCP, UROC1, USP1, USP36, USP46, UST, UTP25, UTP4, VAMP7, VASN, VAV2, VCPKMT, VCY, VGLL2, VIPR2, VPS25, VPS33A, VSTM4, VSX1, VWA1, VWA3B, WARS1, WDR17, WDR3, WDR46, WDR72, WDR74, WDR77, WDR89, WFDC8, WNK2, WNT10A, WNT9A, XCR1, XRCC5, XYLB, YBEY, YDJC, ZBTB17, ZBTB3, ZBTB33, ZC3H11D, ZCCHC14, ZCRB1, ZDHHC21, ZHX2, ZMAT5, ZNF134, ZNF142, ZNF174, ZNF208, ZNF214, ZNF219, ZNF25, ZNF264, ZNF267, ZNF275, ZNF280A, ZNF286A, ZNF367, ZNF391, ZNF396, ZNF408, ZNF444, ZNF451, ZNF511, ZNF544, ZNF574, ZNF595, ZNF598, ZNF607, ZNF614, ZNF652, ZNF671, ZNF705G, ZNF710, ZNF747, ZNF765, ZNF777, ZNF786, ZNF804A, ZNF81, ZNF827, ZNF92, ZPR1, ZSCAN2, ZSWIM3
